Paper: PMC9240351
Source: Rummagene, which extracts columns of genes from supplementary tables. Genes are given as human symbols even where the study used another organism, and not in the table's order.

Column: Table1.DOCX-0-ACLY
Caption: Click here for additional data file
Genes (34): BMI1, BLVRA, CDK1, ASF1A, BRD7, BRCA1, CBX8, BAG3, ALOX15B, ASPH, AKT1, BTG3, BRAF, AXL, SGK1, BCL6, BHLHE40, AR, AKR1B1, CAV1, AURKA, BLK, ADCK5, AAK1, SELENOH, CDK18, CCND1, ATF7IP, AGT, ARPC1B, CDK2AP1, ATM, ABI3, CBX7

Column: Table1.DOCX-0-CSNK2A1
Caption: Click here for additional data file
Genes (34): DHCR24, FXR1, G6PD, ENDOG, DPY30, ETS2, DHX9, GAPDH, ETS1, GATA4, FASTK, FBXO31, EHF, UBTD1, GLB1, DGCR8, DLX2, FOXO3, DEK, EZH2, CXCL1, GRK6, CCN1, DUSP3, E2F1, DUSP16, DDB2, EPHA3, ERRFI1, FOS, GKN1, FOXM1, GNG11, EWSR1

Column: Table1.DOCX-0-IGFBP6
Caption: Click here for additional data file
Genes (34): ITPKB, MAP2K3, LGALS3, USP1, ING1, MAGEA2, MAP2K1, MAGOHB, KDM4A, LIMA1, MAP2K6, MAP3K6, MAP2K7, IRF3, IRF5, KDM5B, KL, CXCL8, IGFBP5, IL1A, MAGOH, LATS1, LEO1, ITSN2, KSR2, ING2, MAD2L1, KCNJ12, LIMK1, ITGB4, CIP2A, MAP2K2, IRF7, ITPK1

Column: Table1.DOCX-0-MORF4
Caption: Click here for additional data file
Genes (34): PATZ1, NANOG, PAK4, MYC, NR2E1, NFE2L2, SIRT1, PDIK1L, PCGF2, NOX4, OTX2, PIM1, PIAS4, PIK3C2A, NEK1, NEK4, NEK6, PEBP1, NOTCH3, PIK3R5, NINJ1, MVK, PBRM1, PEX19, NDRG1, MXD4, P3H1, PDZD2, NTN4, NUAK1, MYLK, NADK, PDPK1, PDCD10

Column: Table1.DOCX-0-CDK6
Caption: Click here for additional data file
Genes (34): SIK1, CDKN2B, RPS6KA6, SENP2, CDKN2AIP, CPEB1, CDK4, SENP1, RNASEL, CENPA, CEBPB, RUNX1, CDKN1B, RB1, RBP2, SERPINE1, CSNK1A1, SIN3B, SENP7, RAF1, CDKN1C, RAD21, CDKN1A, RUVBL2, PTTG1, CDKN2A, RSL1D1, CTNNAL1, SFN, CHEK1, PSMD14, CKB, CAVIN1, RBX1

Column: Table1.DOCX-0-HDAC4
Caption: Click here for additional data file
Genes (33): ID4, IGFBP1, TXN, TPR, TOP1, HEPACAM, TNFSF15, TFDP1, HK3, IFNG, HDAC1, TGFB1I1, ID1, TYK2, TERF2, HSPB2, TLR3, TP53, HJURP, TP63, TXNIP, HRAS, HMGB1, HSPA5, TNFSF13, TMSB4X, TBX2, HIVEP1, TFAP4, IGFBP3, TERT, TRPM8, TRIM28

Column: Table1.DOCX-0-MAP4K1
Caption: Click here for additional data file
Genes (34): VENTX, TACC3, SREBF1, MAP3K7, STAT5B, MAPK14, MCL1, YAP1, MAPK12, SRSF1, VEGFA, MECP2, WNT2, STK40, XAF1, YPEL3, ZMAT3, MATK, SUPT5H, WRN, MOB3A, ZNF148, MMP9, WT1, MAST1, ZFP36, SYK, MORC3, MAPKAPK5, MDH1, STK32C, MARCHF5, MCRS1, WWP1

Column: Table1.DOCX-0-PLA2R1
Caption: Click here for additional data file
Genes (33): SPOP, PKM, SOD1, SMURF2, PSMB5, SMARCB1, PNPT1, SORBS2, PPM1D, PMVK, PML, SOX2, SOX5, SNAI1, PROX1, POU5F1, PRMT6, SIRT6, SMG1, PRKCD, PPM1B, PRPF19, POT1, SRC, SLC13A3, SLC16A7, PRKCH, SP1, SOCS1, WNT16, SMARCA4, SPIN1, SIX1
